Paper: PMC9759768
Gene lists read by software from the paper's tables and supplementary files (Rummagene). Names were converted to human gene symbols, whatever the organism studied; row order is not kept.

Column: CAC2-42-1367.pdf-5-MPL
Genes (8): MYC MUC4 CUX1 SOX2 ETV4 TERT DEK CCNE1

Column: CAC2-42-1367-s002.xlsx-Supplementary_Table_S3-Supplementary_Table_S3_Details_of_all_somatic_SNVs_indels_and_CNVs_clinicopathological_variables_and_proposed_etiology_of_SBS_signatures
Caption: paired normal tissues. The details of the quality assessment are presented in Supplementary Table **S1**  SUPPORTING INFORMATION  Click here for additional data file
Genes (1311): CSDE1 MAPKAP1 TCF4 RAD23B GAB2 CXCL10 RBFOX1 ARID4A NF1 FOXO1 FANCF GRM3 BAZ1A EPB41L3 NCOA4 BCL11B MEF2B CDKN1A ARFGAP1 TBL3 SH2D1A CPNE2 OR8H2 MECOM MYH11 ECT2L DCSTAMP TET1 LARP4B PTCH1 CNOT1 PREP CD209 JAK2 COPS4 ADRA2B ZNF197 CACNA2D3 FGFR2 KLHL6 RAC1 PTPN14 NEFH RAD51B TRAF2 UBC TBK1 FANCL TLE4 SPDYC SLCO1C1 ENPEP NUP98 NCF2 TRIM24 GATA1 PHOX2B NOTCH1 CDKN2A SPRED1 PLEKHG6 HIF1A CNOT4 ZNF814 STAG1 CDH11 RPS6KA4 ZBTB34 DAZAP1 HSD3B1 PHRF1 PCDH17 NANOGNB BRCA2 TRANK1 HOXA13 GPS2 PLEKHH1 TEC MGA TRRAP CTAG2 HAS1 RBM5 C17orf75 RET SMARCB1 CD276 BCL11A INPPL1 WDFY4 INPP4B DUSP2 WNK4 CTTN USP44 NIN NSD3 PTPRF DDX41 NCSTN SHMT1 RANBP9 STAT5A BCLAF1 ATRX MAP2K7 MLLT3 BCL3 SETD2 FRMD5 H3C12 MED23 ACO1 NPHS1 CARD6 PDPK1 COL1A1 SEPTIN9 ATG7 H2AC17 KDM5C KMT2B CDH1 RBX1 OR5H1 DMXL1 NKTR SOX2 HTR3D ATF7IP PTPN13 NUMA1 MACC1 PDE4DIP GOLGA5 OR10G3 RGS9 ANK2 MAML1 CCDC6 TRARG1 STAT2 MUC4 ESCO2 RBBP7 PTPRJ ADAM19 WDR12 ATP6AP2 CNTNAP2 FLNA H3C10 TUBGCP5 EZH2 ERCC1 FAT1 OLR1 CAD ERCC3 CROCC VAV2 TAPBP CASP10 ZNF107 MAP3K11 ARHGAP5 STAG3 GSK3B COG5 ZNF700 LPAR4 PARP3 YY1 SOX9 ACSL3 PRPF40B PBRM1 PSMG2 XPO1 RECQL ASPSCR1 ZNF148 CDKN2B MSR1 AP1S1 CTNNA2 CTNND1 ROBO4 RUNX1T1 ADAMTS8 ZNF425 LAMA2 TCF12 SFRP1 POU5F1 POLE PLCG1 CSNK1A1 MAGEE2 LYL1 PPP6C ATP7B GSX1 RPN1 SMAD4 PDCD4 TEK FOXC2 MAP4K3 FLT1 FCRL3 IDH2 LRP1B KSR2 APC HCFC1 MUC20 CREB3L1 STARD13 AFDN ADAMTS12 MLF1 ATG5 KLF3 HERC2 MAP1B MAPK8IP3 SATB1 CCDC178 KIT EP300 TJP2 SAMHD1 SULT2B1 IL33 NTM TSPYL1 KIFC1 NOTCH3 WEE1 AGBL1 MAP2K4 TMPO MSANTD1 ASPM INSRR CHD6 PIK3CB H1-5 CDKN2D SYNE2 NXF3 TXNRD3 TBL1XR1 TACSTD2 SOX4 GPR15LG CRNKL1 ETS2 PRKCZ INSR DTX1 TSC1 ARNT MDC1 MICOS10 ETV5 IGF2R COL2A1 G3BP2 DKK4 MBD4 ZEB1 SSX1 TCF7L2 NTRK3 DHX9 ZFP36L2 HOXA11 TNFAIP3 SMC3 DCC ERCC5 ELL3 CUX1 WDR91 RABEP1 FANCD2 FCRL4 MAF CYLD KIDINS220 ANK1 KCNA10 ATM H3-5 ANO3 PCOLCE LPP EPHA4 ADGRG4 ACVR2A PRR23A PRDM2 ITPR1 LY75-CD302 HOOK3 ACVR1B FXR1 LCP1 ZBTB22 COL5A2 KAT2A HSPA8 PER1 HERPUD1 RASGRP1 ADCY1 SHC3 RAX BIRC5 XPO5 PMS2 HGF TMEM132C KLF6 DNM2 CNN3 PDS5B KMT2C CHEK2 RGS7 EIF4EBP1 GAB1 CD36 SPECC1 MB21D2 NTRK1 CRACDL CDK8 ARG1 DDB2 PNRC1 NFKBIE GPC5 FBN2 NCOA2 PTPRT KLF2 CLASP2 MED12 BRD2 PLXNA1 WIPF3 PDCD11 DLGAP1 BCL2L12 CLTC MEF2C FOXA2 TCEA1 MYH10 SEC31A H2BC5 ALOX12B SRGAP3 KIF5B ASCL1 HIRA IRF7 DCTN1 TLR8 SLC44A2 KCNC3 SVEP1 BCR SOCS1 MCC RPP30 ZNF217 ATR NIPBL PGLYRP2 SCAI NFKB2 TRAF7 CANT1 MDGA1 EPHA3 PSMD4 CDH17 CCAR1 SPHK1 SOS2 SOX17 NRAP LASP1 IGF2BP2 CCT5 FPR2 EBF1 EPS15 PRDM9 EPRS1 SMYD3 MN1 SETBP1 ING2 BRD7 PTGS1 FSTL5 ADSS1 SOX1 TNPO1 PADI1 TPT1 POLG BSCL2 RBM39 CYLC1 CRTC1 BRWD1 NSD2 JAK3 CCNB1IP1 PREX2 GNAS SUFU DMRTC2 ISLR ERBIN GLI3 FAT2 PCLO TBC1D22A DPYD SOS1 MUC16 PRDM6 ZNF638 SPRY2 SFT2D3 MYC RAD51D NBEA PDK1 TAL2 FOXL2 SYT15 ARID2 F2 SMARCA2 ETAA1 MYO5A FKBP9 KDM1A VTI1A RELN CHCHD7 EHD2 H2AC11 KAT6B NRK OR13C2 MAFB PPP2R5C USP8 ELF1 ANK3 FGFR4 NR2F2 LRRC27 DUSP9 LSM14A PRKACB HMX1 PPP4R2 FGD4 DNMT1 MSH3 GAS6 RECQL4 ARHGAP20 MAGEC3 MTAP SETD1B PIK3CD STRN TCIRG1 MAZ TNFSF8 PXDNL H1-4 POLQ LRP6 CSMD3 RAMP3 KAT7 NARS1 CNOT3 PRRC2C MRE11 CEP290 OR2AE1 SETD1A NADK DNAI2 SYNCRIP CCNA1 DLX4 UPF1 CHD2 KIAA1549 VEGFC IRS2 COPS2 SLX4 EPCAM CHD9 OVCH1 DLL3 CD44 CEP152 RFX1 TTF1 FAT3 AHCTF1 PSIP1 LRP5 MYH15 GSTP1 RANBP2 ASXL1 CD70 YAP1 SIX2 ARID1B ZC3HAV1 CLIP1 NF2 OBSCN TNPO2 KCNC1 RAB9B FLYWCH1 FGD5 SLC13A3 NTAN1 RPL22 SSX3 PIERCE2 ELF3 NBR1 DYNC1H1 HSPH1 ARHGEF28 PAK1 PPP2R1A SOCS2 PML NKX2-1 ZNF480 RBM11 PCSK7 TPM4 ESRRA RICTOR RB1 SESN2 EPAS1 TLL1 EIF4A2 PARS2 FER1L6 KHDRBS3 SMG1 OXTR ROBO1 ABL2 EGR1 PLCB2 CDK2 ZNF626 POT1 BTK SMARCA1 TRIM33 RGS3 AXIN2 CHIC2 OGFOD1 IRF2 CIC LCK MYO18A ADAMTS2 MAGI2 PRKD1 ERRFI1 CPS1 TLE3 VPS13C HSPD1 DROSHA TNC OR2D2 SP140 CHD3 ADAMTS18 MKI67 ARID3B GPR155 AKAP9 TLE2 KIN ZNF331 PRSS1 GABRA6 DLC1 FANCI EPHB2 STIL ERCC6 ARID1A NCOA1 SCN8A SFMBT2 PAX5 PTGS2 RTN4 SMARCD1 HLA-A NT5C2 CNTNAP5 CLEC4G BAZ2B IGF1R RXFP3 H1-2 ABCC3 FN1 CRB1 ZNF721 TAOK1 HDAC7 JARID2 SIN3A HOXD8 IDH1 IREB2 SPTAN1 TFAP2D ACKR3 PATZ1 PEG3 FOXA1 CDCA8 ARID3A KRTAP2-1 FLI1 LZTS1 FBXW7 TBC1D10B ELP2 NOTCH4 WRN PTEN CLCN2 DNAH5 FNTB FANCC CACNA1D MACF1 MAD1L1 ACTB APAF1 ZFHX3 TFE3 CTR9 ZNF429 SPATC1 PRDM14 TTC17 RIPK1 TMEM255B ARHGEF6 MTOR PRDM16 CSNK2A1 KLF4 NTRK2 PARP1 TET3 EPHA7 PSMA2 EGFR DNAH11 ZNF750 WDR62 EPHA5 PROM1 CCDC39 ING1 ASNS PC CR1 PIAS2 MYH9 CHD8 ALDH1A2 ZMYM3 MAGEH1 MATCAP1 PTPN2 FOS CNTRL CASP9 ETV4 JUN BMAL1 ACVR1 CILK1 MEN1 MGAM TG SLC9A5 SPTA1 WDCP CDH10 ITGAE TPR PIK3C2B MBD6 PATJ NCOR2 RGL3 POTEM EPB41L4B FBLN1 TTN SDHC PLCB4 LATS1 KSR1 COL3A1 POLR2B POM121L2 CCNB3 NUTM1 OPCML IRS4 TMC3 MAGED1 ABCC10 ZXDB ASH1L STK11 SESN3 TBX3 LMO1 THBS2 RNF43 C10orf90 SHANK1 MLH3 CTNND2 CSF1 ARFGEF1 AHNAK2 MITF KNL1 CIITA ZNF479 SMARCA4 DRD5 SDHA PCDHGB4 PRPF8 DDR2 SALL4 HIP1 CHEK1 ZNF93 PIK3R2 ALB SMAD2 MET KPRP STC1 EXT2 MRTFA SEPTIN6 ZNF208 CCDC169-SOHLH2 RPL4 CATSPERD MCM8 TLE1 TAF1 PRDM1 MNDA ATXN1L SETDB1 ZNF675 ABCB1 PRKN NUF2 WNT5A DDX3X BRAF QTRT2 NHSL3 RAD54B GNAL NCKAP1 RNF213 CTCF KDM6A ZNF160 TSNARE1 PIK3C3 H3C2 LATS2 ERF PRF1 ZNF729 PCM1 BAX DGCR8 KRT6B FANCA SOHLH1 PIK3R1 GRIN1 IRF4 DDX60L ITGA9 DOT1L BEST4 ACACA OGDHL FBXO11 FNBP1 TSC2 NBN BPTF ATIC TP53BP1 ATXN7 TCAIM UGT1A1 PTPN12 CORO1B TAP2 AIP ERCC2 LDB1 EPHB1 SMURF2 RUNX2 SPEN TRIM49C LRRC49 HRH4 PAPPA2 PTK2B PRR14 INPP4A TBCD MAPK1 PRKD2 SLC18A2 CHSY3 FGFRL1 CX3CL1 CYTH4 PIWIL1 ATP8B1 SLC28A1 ANKRD11 DENND6B ARHGAP26 TLL2 COL11A1 TOPBP1 TBC1D2 ZBTB7A STAG2 FAM47C SUZ12 PASK LSR ZNF681 U2AF1 KIAA0513 DDX4 RIT1 RASA1 CCND2 ZNF780A ALCAM ETS1 PAK3 ARFGEF2 ASXL2 WRAP53 TGFBR2 HDAC9 PDCD1LG2 DGKH LIPC USP6 CEP89 RUNX3 HOXD13 REL FLT3 AXL PRKAA2 NME8 LRPPRC H3-3A ASMTL NOX4 PCGF6 ZNF521 HSP90AB1 XRCC1 HAVCR2 SART3 EML4 DICER1 PMS1 ZCWPW2 CLP1 KRAS PTPRD FAT4 CYP19A1 AFF3 NFE2L2 VAV1 NLRP1 TP53 ADAM10 ENTPD1 KTN1 TYMS SORL1 VRTN NFATC4 CDX2 DUT HOXD11 FGF23 AR MCM3AP CDK5 ZNF582 MLLT6 MAT1A MYCN GC BCOR BACH2 B2M FOXO3 KCNC4 HSPG2 CNOT9 COL12A1 BRD3 ARHGAP29 AJUBA ARHGAP35 MYH14 RRM1 ZNF506 MALRD1 ANKS1B BARD1 FRS2 KDM4C CALR EGR3 CACNA1C PRKCI SNX29 ROBO2 ATF2 ERBB3 PTPN6 PDGFRL FASTKD3 NT5E RRAGC PTPRK HDAC2 CTLA4 PIK3CA MSI1 MXRA7 PTPRO KANSL1 BRIP1 FAM135B ATXN2 TECTA CARS1 CBLC KDM2B CCDC9 TMPRSS2 CYP2C8 EPHA2 CCNQ KIF23 PLXNA4 CCND3 BMPR2 PARP4 DCAF12L2 MIB1 KCNJ5 LYN BCL9L ITSN1 CDH9 PCDHGA11 CASZ1 IGF2 SF3B3 PTPRU EGF KAT8 UBR5 KIF1B TP63 RUNX1 POU4F1 NCKIPSD PAK2 TOP1 GTF3C5 ZAN IRS1 PTPRB FEV DDX43 BRCA1 NAP1L1 DDB1 TAP1 PWWP2A PGBD5 SETDB2 PAX3 RPTOR PPP1R15A BCL9 TERT HYDIN CBFA2T3 PSMD11 SLCO1B1 CTBP1 NRAS GPR68 TOP2A PPFIBP1 AMER1 RTEL1 RFWD3 CALY NEDD4L HRAS MXRA5 GNAI2 PDGFB NAB2 MOB3B PLAG1 POLE4 CDHR5 MAP3K4 MAML2 ACAP2 BCL2L1 PRKCB CNBP LZTR1 NACA CTNNB1 KDM5A MSN MST1R CASP1 SF3A3 EIF4G1 ETV6 MAP4K1 IL7R KRABD2 IKZF2 SH2B3 POFUT2 KLHL4 PTK7 JMY CREBBP NKX3-1 QRFPR ATG9B TFDP1 ZNF384 RSF1 EPHB6 WAS ARHGEF10 NCOR1 FAM186A DEAF1 ETNK1 SYK SLCO6A1 ABL1 IL6ST IKBKB IFNAR1 CUL1 PRKAR1A TRERF1 SORT1 G3BP1 KBTBD2 TFRC APLNR NONO ATP2B3 RPS6KA3 RPGR MED24 ERBB2 EBLN2 FAF1 FBXO31 ZNF529 ALK INO80 TRIP11 RBBP8 CDC27 POLB REST HINT2 BLM FGF4 PIK3CG NR4A3 PTPRS CLOCK LEF1 LMTK2 AXIN1 NOTCH2 SMC1A PIK3C2G FOXP3 DHX15 EFTUD2 ERBB4 P2RY8 HSPA5 NUP214 BIRC6 MED12L BNC2 STAT6 MKNK1 NUTM2B GRIN2A ITGAV LTB4R ZNF676 ESR1 FGF13 ERCC4 SF3B1 UBE2E2 APH1A LEPR BCORL1 ZNF680 SDK2 CCR4 SPRR3 TLK2 KAT6A MAP2 MPL WNK1 LIFR RAPGEF2 TNFRSF11A CAMTA1 DST TOM1 TYRO3 SNCAIP PPP2R2A ZBTB16 ZC3H11A PPP2R5A DEPDC1B PPT2 KRT18 USP9X MARK2 PPP1R3A CDH16 DNMT3B NDRG1 DDX25 PDPR PRKCD EP400 PRKDC PHF2 HOXB13 GPC3 PLXNB2 UTRN SFPQ ZNF273 PGR MMP9 SFRP4 ZNF24 SALL3 SRGAP1 RGPD3 FGF14 KMT2E TJP1 PCSK6 OTOGL ROS1 WDR90 CXCL12 PIP5K1A ABCG2 CHD4 CUL7 CLTCL1 CALN1 LRIG3 AQR GATA3 CKAP4 KMT2D CARD11 FBLN2 KMT2A RBPJL SOX10 KDR KCNB2 KDM3B PABPC1 MST1 MMP2 CCT6B ADGRV1 LRRK2 GPM6A WNK2 KCNT2 ABCB4 PTPN11 PDGFRB H3-4 MAP3K1 SEC24D NRG1 RTN2 ELL RAD21 RHBDD2 ERC1 PAX7 DLG1 MAP3K6 ZNRF3 ACAD8 ZNF77 ZNF165 SPRTN FBXL18 ZNF292 EPHA1 TSHR THBS1 POM121 SND1 DENND1C PTPRC PIM1 MAP3K13 MTTP PKN1

Column: CAC2-42-1367-s002.xlsx-Supplementary_Table_S4-Supplementary_Table_S4_Detailed_mutation_frequencies_across_different_anatomic_locations_and_histological_types
Caption: paired normal tissues. The details of the quality assessment are presented in Supplementary Table **S1**  SUPPORTING INFORMATION  Click here for additional data file
Genes (899): MAP3K6 NF2 RBBP7 NRAS BCL3 SYK TSHR TCIRG1 STAT3 ZNF208 ATM KDM1A TAF1 TRIM49C KDM6A PROM1 CYP19A1 USP9X ARFGEF2 LPP INPP4B PEG3 DCC DCAF12L2 DDB1 RAD21 ZBTB16 SPANXN2 NDRG1 DOT1L MAP3K4 RBM5 SEPTIN6 PABPC1 FNBP1 SH2B3 ZNF148 CTTN TAP2 SEC24D PCSK6 LASP1 KDR SIN3A IKBKB SAMHD1 TEK EIF4G1 AXL SEPTIN9 TRAF2 LZTS1 TRERF1 ERCC6 SMARCD1 TBX3 SMC3 CSMD3 FOXP3 BCL9L SPRTN PTCH1 RNF213 WRAP53 SCN8A TNFAIP3 ARHGEF6 CPS1 LRP6 ETNK1 GPC3 REST NCKAP1 PRPF40B GSTP1 DHX9 HERC2 ING1 RRM1 RUNX1 NSD3 ERBB4 HSP90AB1 FCRL4 NBEA PGR NCOR1 NRK POLR2B EPHA7 NRG1 SETD2 MLLT6 ACVR2A SF3B1 KMT2D SFRP2 PTEN ASXL2 NFE2L2 PSMA2 H2AC17 RBM39 TPR AMER1 SH3GL1 LMO1 ADGRV1 PRKDC DNMT3B PPP4R2 PRR14 SEC31A ACVR1 SYNE2 AXIN2 ZNRF3 ERC1 FNTB ARHGAP35 BCLAF1 TFE3 KAT7 ALOX12B STAT6 TCF7L2 RUNX1T1 GRM3 PLXNB2 SPHK1 FBLN1 PIM1 FANCL CHEK1 EPAS1 ZBTB7B INSR NADK PPP6C PRDM16 COPS4 SSX1 NKX2-1 CD70 BMAL1 CTNNB1 ANK3 NAB2 RAC1 PIK3CB KDM5A CR1 PTK7 POLQ KLF4 STIL FXR1 ZNF780A ZNF292 AJUBA ZNF750 PSIP1 TOP2A XPO1 FAM186A SNX29 DDX43 NFKB2 LZTR1 CLOCK MAFB STARD13 TSC2 MYCL SP140 MSH3 DUSP2 BCORL1 MLLT3 PHOX2B GABRA6 CLTCL1 PTPRS PTPN14 MYO5A PTPRO LPAR4 ATP1A1 PRDM1 MEF2C FGF13 PRKCB CD36 CREBBP GPC5 TYRO3 IREB2 LRIG3 MGA CYP2C8 PCLO MRTFA SMARCA1 WEE1 RAD54B CHD6 NR4A3 KLHL6 USP8 JARID2 PIK3CA PIK3C2B PRKD2 JUN LATS2 KEAP1 HSPA8 FGFR2 CTCF GATA1 VPS13C SESN2 SF3B3 PIERCE2 ATXN1L FAT3 MAP2 ARHGEF10 DDX4 FAF1 MAP3K1 ZNF24 PER1 PLCG1 INPP4A ABCB1 IGF2 SETDB2 ZFHX3 FANCC BUB1B MYCN ALDH1A2 SMAD4 BRCA2 CUL7 RHPN2 MNDA BCL2L12 HOXA13 HIP1 MUC16 MAGEH1 H1-4 KAT6A TSPYL1 TGFBR2 SOX10 FOXO3 PTGS1 RIPK1 MYC VTI1A MLF1 POT1 BCR ARID3B ASXL1 BRD3 RPS6KA3 CTR9 SETDB1 PAPPA DNMT1 MAGI2 NIPBL IRAK1 ACKR3 KMT2B FBLN2 ARID3A SHMT1 WNK1 ABCC3 PTPRD FAT2 ARID4A ZNF331 HSPA5 BARD1 EBF1 DNM2 ETS1 CDH11 MBD4 ABL2 JMY MAP3K11 EGF PTPRB EPHA4 NT5E AR EGFR FEV EP300 DDX41 TET1 MAPK1 GNAI2 FGF4 RSF1 ANK1 TAOK1 ZNF721 FAM135B PAX7 ATG5 ZNF638 CLASP2 DHX15 CBLC ARID2 CHD2 FLNA RTN4 H3-5 SOS1 EGR1 H3-3A FANCF ZFP36L2 MED24 NUP214 WNT5A CACNA1D CCND3 HRAS ETS2 ARFGEF1 MYH10 POU5F1 PDGFB RBX1 MAP3K13 KIAA1549 PPP2R5A PPFIBP1 HSPH1 STRN ATF2 RBBP8 HNF1A MDC1 MARK2 TOM1 ZNF429 NTRK3 ETV4 MITF PAX3 CEP89 TBL1XR1 MBD6 KLF3 BCL11B CHIC2 ARHGAP26 ITGA9 RBFOX1 PTPN6 COPS2 INO80 HLA-A SALL4 FRS2 NKTR RASA1 KSR2 CDKN2A ABCB4 CDKN1B KNL1 CASP1 DMXL1 LCK CYLD CCDC169-SOHLH2 FGD5 KDM5C NONO PRDM14 CALR PARP3 CCND2 PPP2R5C DROSHA KAT6B FLYWCH1 EFTUD2 SMURF2 H3C10 LYL1 MCM8 RAD51B SOCS1 SMC1A PNRC1 BRIP1 CTLA4 RABEP1 QRFPR MMP2 NTRK2 BCL11A ESCO2 CUX1 PDGFRB LSM14A PLXNA1 MSI1 SMARCA4 NR2F2 ABL1 IRF4 PRSS1 HIRA ATXN7 MAGED1 SMARCA2 ATR ALCAM EZH2 ITGAV TLE1 PGBD5 ELF3 PDCD4 ABCC10 GRIN2A PCDH17 ELP2 BCL9 ACACA PCDHGA7 IKZF2 KDM3B ETV5 ROBO1 BRD2 PSMD4 STAT2 CANT1 PBRM1 LEF1 STAG3 MIB1 RPN1 MACC1 APLNR NSD2 TP53 ECT2L SPEN PDS5B BPTF CCT6B STAG1 BAX NCF2 GNAS PRKAR1A KTN1 IL7R TMPRSS2 JAK2 MN1 EML4 ZNF680 ARID1A ARHGAP5 MSN SDHA ATXN2 SMYD3 CHD9 ERBIN TLE3 HDAC9 GATA3 MAP4K1 CAD ATF7IP BTK DPYD PTPRJ NUF2 KDM2B MAML2 TET3 CASZ1 CARS1 APAF1 ATP2B3 B2M LCP1 TNFRSF11A CTNND1 SUZ12 DEPDC1B BRAF CDC27 EPHA5 FOXC2 PIK3C3 IL33 SMG1 RB1 HCFC1 WRN MYH9 MAD1L1 NOTCH2 PRKCZ ERCC5 AFDN ITSN1 ERBB3 RPTOR PDCD11 ERCC4 CHCHD7 EP400 RET CCT5 CNOT9 IDH1 EPHB1 ASNS ZNF626 WNK2 PDE4DIP CLTC FANCA FBXW7 CIC MEN1 RASGRP1 MAP4K3 SOX2 HSPG2 ALK TNPO1 CNTNAP2 LRRK2 PIK3CG MCC IRS2 PTPRF EHD2 NF1 HOXB13 USP6 PTPN13 PTPRU FOXL2 KMT2A LDB1 WNK4 NEDD4L TOP1 ZBTB7A NAP1L1 CCNB3 NCOR2 FLI1 RPGR ESRRA CHD3 TRIP11 WDCP FGFR4 TERT USP44 CHD4 CHN1 MACF1 MSR1 TACSTD2 SVEP1 CNOT4 CSNK1A1 IRF2 KCNJ5 CDK8 ROBO2 SETBP1 SPTAN1 POLG TYMS ASH1L RICTOR HOXA9 ATIC PREX2 MAP2K7 DUSP9 SFPQ ACAD8 PAK2 YY1 TRRAP IRF7 NUTM1 KIFC1 MLH3 PTPRT CWH43 LIFR BRCA1 DLG1 DICER1 FBXO31 TLL1 NCOA1 RAD51D ARHGEF28 IFNAR1 POM121 CNTRL TBK1 HGF CDH1 LARP4B MUTYH ZXDB MED12 KMT2C ERCC2 TRAF7 CAMTA1 PARP4 PRDM2 TP53BP1 NIN MTAP CCDC6 POLE ZNF479 CIITA UPF1 PTPRC CX3CL1 CCR7 ERRFI1 NFKBIE HOOK3 RGS3 ZNF93 TLE2 CNBD1 ATP6AP2 MUC4 REL CNOT1 TSC1 CD209 HDAC2 MYH11 TNC DAZAP1 SATB1 H1-2 HDAC7 CEP290 AKAP9 MECOM SMAD2 CDKN2B MTOR ATRX KLF2 GPS2 MYH14 FOS DCTN1 PAPPA2 OR2D2 H3C2 NOTCH1 VAV2 ACTB IGF2BP2 TAL2 TLL2 NCOA2 SOX9 ESR1 THBS2 CNOT3 SOS2 CREB3L1 FAT1 H3-4 DRD5 ASCL1 PAX5 JAK3 NOTCH4 EPHA3 MET BACH2 NUP98 PPP2R2A SLCO1B1 NEFH PIK3C2G KANSL1 HOXA11 ADCY1 LATS1 BMPR2 STAG2 RELN G3BP2 CTNNA2 ERBB2 CHEK2 PC APC PTPRK ANKRD11 PIK3R1 PCM1 FAM47C PXDNL ACO1 PCSK7 AXIN1 CHD8 CRNKL1 RPS6KA4 SOCS2 SRGAP3 DDX3X NKX3-1 PIK3CD PSMD11 ARNT VEGFC HOXD13 CD276 RECQL SPECC1 SFMBT2 PATZ1 CLCN2 ACSL3 CCNB1IP1 STK11 H2BC11 UBC EEF1A1 NCKIPSD PMS1 BAZ2B WDR90 EIF4EBP1 HAVCR2 AFF3 BLM BAZ1A FN1 PRKCI MPL DCSTAMP RBPJL ARID1B SNCAIP ACVR1B TJP2 MKNK1 SUFU PSMG2 PMS2 EPS15 SIX2 CSNK2A1 TCF12 CSDE1 YAP1 FLT3 DDB2 DLL3 NBN FBN2 CD22 POLE4 SCAI LRP1B PDGFRL PASK STAT5A RTEL1 NTAN1 ASPM SRGAP1 PIK3R2 CDH17 SETD1B ARHGAP29 TNPO2 LRP5 RUNX2 H3C12 TLK2 TEC CARD11 ZNF700 COL3A1 TJP1 CCNQ GSK3B CDX2 SOX17 ZNF217 TAP1 TRIM24 KAT8 KRAS RAD23B ZEB1 RGS7 KLF6 DDR2 RANBP2 TFDP1 IDH2 GPM6A RUNX3 CDH10 DLC1 DGKH ADAM10 ITGAE RIT1 MST1R PRPF8 PARP1 IRS4 MST1 H2AC11 COL2A1 BBC3 MAP2K4 INPPL1 NME8 FOXO1 RGPD3 HOXD8 PDPR ETAA1 BRWD1 FOXA2 PTPN12 RASGEF1A ZMYM3 PRKN GAB1 MKI67 CCAR1 BCOR NT5C2 OPCML MB21D2 RECQL4 MMP9 ROS1 RNF43 ERCC3 RPL22 PAK3 SPRY2 TCF4 CTNND2 FBXO11 EPHA2 UBR5 EXT2 MYO18A ZNF521 FAT4 WDR12 ZC3H11A WAS SMARCB1 BIRC6 TP63 DDX5

Column: CAC2-42-1367-s002.xlsx-Supplementary_Table_S5-Unnamed_1
Caption: paired normal tissues. The details of the quality assessment are presented in Supplementary Table **S1**  SUPPORTING INFORMATION  Click here for additional data file
Genes (46): DDR2 TP53 MCL1 NOTCH1 ERBB2 ATM CTNNB1 MED12 PIK3R1 BRAF EGFR CDKN2A NRAS MPL CDK4 RNF43 NTRK3 ERBB4 KRAS MET MDM2 FGFR1 CCND1 CDK6 PTEN BRD2 MTOR CCNE1 FBXW7 FGFR2 ALK CCND2 AR RB1 PIK3CA MITF NF1 KIT EPHA3 APC ZNRF3 CCND3 PTCH1 AKT2 ESR1 PIK3CB
